Paper: PMC10763625
Source: Rummagene, which extracts columns of genes from supplementary tables. Genes are given as human symbols even where the study used another organism, and not in the table's order.

Column: v319.xml-TABLE_4-Gene
Genes (25): AIFM1, ATP5MK, CLPB, COQ9, DNM1L, ECHS1, FARS2, GFM1, LRPPRC, MRPS34, MT-ATP6, MT-ND3, MT-ND4, MT-ND5, MT-ND6, NARS2, NAXE, NDUFA10, NDUFAF2, NDUFS8, NDUFV1, PDHB, SCO2, SDHAF1, TRMU
